Paper: PMC6222031
Gene lists read by software from the paper's tables and supplementary files (Rummagene). Names were converted to human gene symbols, whatever the organism studied; row order is not kept.

Column: main.nxml--Name_of_the_gene
Caption: **Table 5**  Significantly expressed human estrogen responsive genes (ERGs) in adipose tissue of human volunteers reported by van der Velpen et al. [4] and their expression in adipose tissue in the present long-term rat study. Up and down regulated gene expressions are indicated by up and down arrowsRatNR4A1RETTK1TGFB3NOS3GOT1TNCIGF2PPIFME1NME1TUBG1THBDNCAM2KITLGELOVL2CCND1CNKSR3CYCSDHCR24KIR3DL2PAICSTFF1HSPD1KPNA2ARMCX3ENO1SGCDSEMA5BG6PDRAMP3AURKBESR2C1QBPCENPAACO2RUNX1MCM4NR4A3FOXF1ORMDL2MARCKSSLC12A2SPRY1GARSRPA3STMN1IARSITGAVNUP88TXNIPNRF1ECE1EFEMP1MPLGSTO1HIP1RPAX8PTPN18WSB1IGF1RGNG7SFRP1MCM7SATB1INPP4BTHBS2PTGER2WISP2BCL2L11ABCB1TSC22D3NFKBIAANKRD44CTNND1BCL2L1TNFSF8CCNG2FKBP8ZFP36L2SLAS100P
Genes (19): ANXA4 AR DUSP1 IGF1 IGFBP2 IGFBP5 IL6R KIT NR2F6 PAWR PGR PNOC RARA RB1 SCARB1 SCP2 TEP1 TGFB1 TIMP1

Column: main.nxml--Genes
Genes (81): ABCB1 ACO2 ANKRD44 ARMCX3 AURKB BCL2L1 BCL2L11 C1QBP CCN5 CCND1 CCNG2 CENPA CNKSR3 CTNND1 CYCS DHCR24 ECE1 EFEMP1 ELOVL2 ENO1 ESR2 FKBP8 FOXF1 G6PD GNG7 GOT1 GSTO1 HIP1R HSPD1 IARS1 IGF1R IGF2 INPP4B ITGAV KIR3DL2 KITLG KPNA2 MARCKS MCM4 MCM7 ME1 MPL NCAM2 NFKBIA NME1 NOS3 NR4A1 NR4A3 NRF1 NUP88 ORMDL2 PAICS PAX8 PPIF PTGER2 PTPN18 RAMP3 RET RPA3 RUNX1 S100P SATB1 SEMA5B SFRP1 SGCD SLA SLC12A2 SPRY1 STMN1 TFF1 TGFB3 THBD THBS2 TK1 TNC TNFSF8 TSC22D3 TUBG1 TXNIP WSB1 ZFP36L2
